Paper: PMC12545040
Gene lists read by software from the paper's tables and supplementary files (Rummagene). Names were converted to human gene symbols, whatever the organism studied; row order is not kept.

Column: DataSheet1.xls-S4-Table_S4_Mendelian_randomization_results_for_blood_cis-eQTL_associated_genes_with_PBC
Genes (180): AAMP, AANAT, ABCA13, ABI1, ACADM, ACADS, ACVR1B, ADAM17, ADAMTSL4, ADCK1, ADO, ADORA2A, AGER, AMT, AP1B1, AP2M1, ARCN1, ARF5, ARRB2, ATAD5, ATG5, ATP10A, BAG6, BAHD1, BCL2L11, BCL6, BCR, BLMH, BTN3A2, C4B, CA6, CARM1, CBS, CCR8, CD68, CD84, CDC7, CDKL1, CDKN1B, CGREF1, CHKB, CHRNE, COL4A2, COXFA4L2, CPSF3, CPT1B, CTNND1, CYP1B1, CYTL1, DBN1, DEAF1, DPEP2, DUSP3, DYRK1B, EGFL8, EIF2B1, EIF2S1, EMC10, ENDOU, ENO1, ETV3, F10, FAM177A1, FCRL2, FOS, FPR2, GDF11, GP1BA, GPC2, GPI, GPM6A, GPR183, GPR83, H1-2, HBEGF, HDAC3, HEMK2, HK3, HLA-DRB1, HLA-G, HMOX2, HSPA4, ICAM1, IDH1, IK, IL24, IL4, IL7, ITGA2, ITIH2, JAK1, JAM2, KCNA2, KCNC3, KCNH2, KCNJ11, KCNMA1, KCNQ4, LIMK2, LIPN, LMAN1, LMTK2, LNPEP, LPAR2, LTB, MAN2B1, MAP3K11, MAP3K3, MAP3K8, MEGF6, MICB, MINK1, MME, MYB, MYC, NAALAD2, NCOA3, NDUFA2, NEK4, NEU1, NQO2, NRBP1, NT5C, P4HA1, PAK4, PCSK7, PDCD4, PDE4A, PEAR1, PERP, PGLYRP1, PINK1, PLA2G7, POLB, PPM1A, PSEN1, PSMB7, PSMB8, PSMB9, QDPR, QSOX1, RAD50, RCSD1, RNASEL, RORA, RPL21, RPS10, RPS6KA5, RPS6KL1, RUNX3, SCN9A, SELL, SEMA4D, SENP7, SERPINC1, SERPINH1, SGSH, SLC27A1, SMARCA4, SOS1, SP1, STAT1, STYK1, TAP1, TCF19, TECTA, TLR4, TNFSF12, TNIK, TOP1MT, TSPYL1, TUBB, TUFT1, TYMP, UGCG, VIPR2, ZBTB48, ZNF134, ZNF501, ZNF565

Column: DataSheet1.xls-S5-Table_S5_Mendelian_randomization_results_for_liver_cis-eQTL_associated_genes_with_PBC
Genes (32): ACP2, ACTG1, ALDH1L1, ALDH5A1, ARHGEF28, C4A, CCHCR1, CYP2D6, DAXX, DXO, EIF5A, ERAP2, FANCA, GTF2H1, HEPHL1, HFE, HLA-A, HLA-B, HLA-DMA, LRRK2, P2RY11, PDHB, PROCR, QPRT, RECQL, RNPEP, RPS6KL1, SELE, SLC22A3, SMO, SP1, TPK1

Column: DataSheet1.xls-S8-Table_S8_The_results_of_colocalization_analysis
Genes (15): ACTG1, ADORA2A, AP2M1, BAHD1, CCR8, GDF11, GPI, HFE, IL7, KCNJ11, MAP3K8, MINK1, MYC, NRBP1, TYMP
